Paper: PMC12684939
Source: Rummagene, which extracts columns of genes from supplementary tables. Genes are given as human symbols even where the study used another organism, and not in the table's order.

Column: pnas.2421752122.sapp.pdf-2-Unnamed_8; pnas.2421752122.sapp.pdf-3-Unnamed_8
Genes (19): ADGRL3 AKR1B1 DCC DLC1 DST ESR1 GNA14 HMGA2 IGF1 LURAP1L MSRB3 PDE10A PKHD1 PRUNE2 RCL1 RSPO2 SLC35F1 SYNE1 ZNF804B

Column: pnas.2421752122.sapp.pdf-6-Unnamed_8; pnas.2421752122.sapp.pdf-7-Unnamed_8
Genes (16): FBXL7 FGF5 FRMD6 GFOD1 GOLIM4 IGF2BP2 KIRREL3 MASP1 NR5A2 PLXNA2 RAP2C RAPGEF1 RGS7 SCAI SHISA6 TRPC6
